Paper: PMC7799366
Gene lists read by software from the paper's tables and supplementary files (Rummagene). Names were converted to human gene symbols, whatever the organism studied; row order is not kept.

Column: EMMM-13-e12850-s003.xlsx-Figure_1C-Cytokine; EMMM-13-e12850-s003.xlsx-FIGEV4B-Cytokine
Caption: Table EV1  Click here for additional data file
Genes (14): CXCL10, IL10, IL13, IL15, IL17A, IL1RN, IL2, IL4, IL5, IL6, IL7, IL9, TNF, VEGFA
